Gene lists read by software from the paper's tables and supplementary files (Rummagene). Names were converted to human gene symbols, whatever the organism studied; row order is not kept.

Genes (5): GFAP, AQP4, SLC12A2, VEGFA, NOS1
Column: 12974_2014_Article_176.nxml--Unnamed_0
Caption: fixative, then cryoprotected in 15% sucrose for 24 to 48 h. Frozen coronal sections, **3**  Primary antibodies used in immunofluorescence studiesAQP4VEGFGFAPNKCC1nNOSNeuN

Paper: PMC4197300
